Source: Rummagene, which extracts columns of genes from supplementary tables. Genes are given as human symbols even where the study used another organism, and not in the table's order.

Genes (6): A2M CD36 PECAM1 SRGN THBS1 VEGFD
Column: 41419_2022_Article_4919.nxml--Gene_symbol
Caption: genes were identified that play a role in vesicle formation and/or protein transport (Table **1**)  Differentially regulated genes related in protein secretion in OA vs. normal synovial MPCsCD36A2MFIGFPECAM1SRGNTHBS1

Paper: PMC9117284
